Paper: PMC12585076
Source: Rummagene, which extracts columns of genes from supplementary tables. Genes are given as human symbols even where the study used another organism, and not in the table's order.

Column: abo-88-01-e20230037.nxml-Table_2-Alternative_Name
Genes (766): A1BG A2M ABI3BP ACAN ACLY ACTB ACTN1 ACTN4 ACTR1A ACTR2 ACTR3 ADAM10 ADAMDEC1 ADD1 ADIPOQ AEBP1 AFM AGAP9 AGRN AGT AHCY AHSG AK1 AKAP12 AKR1C1 AKR7A2 ALAD ALB ALDH1A1 ALDH3A1 ALDH7A1 ALDOA ALOX12 AMBP AMY1A ANGPTL6 ANK1 ANKRD44 ANP32A ANP32B ANP32E ANXA1 ANXA2 ANXA5 ANXA6 ANXA7 APCS APEH APLP1 APLP2 APMAP APOA1 APOA2 APOA4 APOA5 APOB APOC1 APOC2 APOC3 APOD APOE APOF APOH APOL1 APOM APP AQP1 ARF3 ARF6 ARHGAP1 ARHGAP18 ARHGAP45 ARHGDIA ARHGDIB ARPC1B ARPC2 ARPC3 ARPC4 ARPC5 ARRB1 ASAH1 ATG3 ATP1A1 ATP2A3 ATP5F1A ATP5F1B ATP6AP1 ATP6AP2 ATRN AZGP1 AZU1 B2M B4GAT1 BCL2L13 BIN2 BLVRB BPGM BTD BTK C1QA C1QB C1QC C1R C1S C2 C3 C4A C4B C4BPA C4BPB C5 C6 C7 C8A C8B C8G C9 CA1 CA2 CA3 CAB39 CALM1 CALR CAMP CAND1 CANX CAP1 CAPN1 CAPZA1 CAPZA2 CAPZB CASP14 CAT CAVIN2 CCT2 CCT3 CCT4 CCT5 CCT6A CCT7 CCT8 CD109 CD14 CD151 CD226 CD248 CD36 CD44 CD47 CD5L CD9 CDC42 CDC42BPB CDHR1 CETP CFB CFD CFH CFHR1 CFHR2 CFI CFL1 CHGA CHGB CHI3L1 CHL1 CHRDL1 CKB CLDN3 CLDN5 CLEC11A CLEC1B CLEC3B CLIC1 CLIC4 CLSTN1 CLTC CLU CLUL1 CNDP1 CNDP2 CNN2 CNTN1 COL12A1 COL18A1 COL1A2 COL6A1 COL9A2 COLEC11 COMP COPA COPB1 COPB2 COPG1 CORO1A CORO1B CORO1C COTL1 CP CPAMD8 CPE CPN2 CPQ CRABP1 CRP CRTAC1 CSNK2A1 CSRP1 CST3 CSTA CTSB CTSD CTSF CTSG CTTN CYFIP1 CYFIP2 DBNL DCD DCN DCTN1 DDI2 DDX39B DEFA1 DIAPH1 DKK3 DNM1L DPT DPYSL3 DSC1 DSG1 DSP DSTN ECM1 ECM2 EEF1A1 EEF1B2 EEF1D EEF1G EFEMP1 EFEMP2 EFTUD2 EHD1 EHD3 EIF3D EIF4A1 EIF5 EIF5A EMILIN1 ENDOD1 ENO1 ENO2 EPB41 EPB42 ERBIN ESAM EZR F10 F11R F12 F13A1 F13B F2 F5 F8 F9 FBLN1 FBN1 FCER1G FCGR3B FCN2 FCN3 FCRL5 FERMT3 FGA FGB FGFBP2 FGG FHL1 FHOD1 FLG2 FLII FLNA FLOT1 FLOT2 FN1 FRZB FSTL1 FSTL5 FYB1 FYN G6PD GAA GANAB GAPDH GAPVD1 GAS6 GC GDI2 GET3 GM2A GMFG GNA13 GNAI2 GNAI3 GNAQ GNAZ GNB1 GNB4 GOLM1 GP1BA GP1BB GP5 GP6 GP9 GPI GPLD1 GPX3 GRB2 GRIA4 GSN GSR GSTO1 GSTP1 GUCY1B1 GYG1 GYS1 H2AC4 H2BC12 H4C1 HABP2 HBA1 HBB HBD HBG1 HCLS1 HFE HLA-A HLA-B HLA-C HMGB1 HMGB2 HNRNPC HNRNPK HNRNPU HNRNPUL2 HP HPR HPX HRAS HRG HRNR HSD17B4 HSP90AA1 HSP90AB1 HSP90B1 HSPA1A HSPA5 HSPA8 HSPA9 HSPB1 HSPD1 HSPG2 HTRA1 HUWE1 ICAM2 IDH2 IDS IGFALS IGFBP2 IGFBP6 IGFBP7 ILK INF2 INPP5A IPO5 IPO7 IQGAP1 IQGAP2 ITGA2 ITGA2B ITGA6 ITGAM ITGB1 ITGB2 ITGB3 ITIH1 ITIH2 ITIH3 ITIH4 ITIH5 JCHAIN JUP KALRN KEL KERA KIF2A KLKB1 KNG1 KPNA4 KPNB1 KRT1 KRT10 KRT13 KRT14 KRT16 KRT17 KRT2 KRT31 KRT33B KRT34 KRT35 KRT36 KRT4 KRT5 KRT6A KRT6B KRT6C KRT75 KRT77 KRT78 KRT80 KRT82 KRT83 KRT85 KRT86 KRT9 LAMC1 LBP LCN1 LCN2 LCP1 LCP2 LDHA LDHB LGALS1 LGALS3BP LGALS7 LGALSL LIMS1 LMNB1 LPA LRG1 LRP2 LRRC15 LSAMP LSP1 LTBP1 LTBP2 LTF LUM LY6G6F LYN LYZ MAPRE1 MAPRE2 MASP1 MASP2 MDH2 MFAP4 MGARP MMP9 MMRN1 MPO MPP1 MSN MTPN MVP MYCT1 MYH10 MYH9 MYL6 MYLK MYO1C MYO1F MYO1G MYOC NAP1L1 NAP1L4 NAPA NCAM1 NCK2 NCKAP1 NCKAP1L NELL2 NHERF1 NID1 NID2 NME1 NPM1 NRCAM NRDC NRP1 NRP2 NRXN3 NUCB1 NUCLEOLIN OAF OIT3 OMD OPTC ORM1 ORM2 P4HB PACSIN2 PADI2 PADI4 PAPPA2 PARVB PCBP1 PCMT1 PCSK1N PCSK2 PCSK6 PDCD10 PDIA3 PDIA4 PDIA6 PDLIM1 PEBP1 PECAM1 PF4 PFKP PFN1 PGAM1 PGD PGK1 PGLYRP2 PGM1 PIGR PIK3C2A PIP PIP4K2A PKHD1L1 PKM PLA2G7 PLEK PLG PLTP PLXDC1 PLXDC2 PLXNA4 PNP PON1 PPBP PPIA PPIB PPIF PPP1CA PPP6C PRDX1 PRDX2 PRDX5 PRDX6 PRELP PRG2 PRG4 PRKACB PRKAR1A PRKCSH PROC PROS1 PROZ PSAP PSMA1 PSMA2 PSMA4 PSMA5 PSMA6 PSMA7 PSMB3 PSMB6 PSMC5 PSMD2 PTGDS PTGES3 PTMA PTPN6 PTPRA PTPRC PTPRJ PTPRZ1 PTX3 PZP QSOX1 RAB10 RAB11B RAB14 RAB1B RAB27B RAB5C RAB6B RAB7A RAB8A RAB8B RAC1 RAC2 RAD23A RALB RAN RANGAP1 RAP1B RAP2B RARRES2 RASA3 RASGRP2 RBP3 RBP4 RDX RELN RHD RHOA RHOG RNH1 RP2 RPL15 RPLP0 RPLP2 RPS27A RPS3 RRBP1 RS1 RSU1 RTBDN RTN3 S100A4 S100A8 S100A9 SAA1 SAA2 SAA4 SAG SCG3 SDC4 SDF4 SELENBP1 SELENOP SELL SELP SEMG1 SEMG2 SERPINA1 SERPINA10 SERPINA3 SERPINA4 SERPINA5 SERPINA6 SERPINA7 SERPINB1 SERPINB3 SERPINB6 SERPINC1 SERPIND1 SERPINE1 SERPINE2 SERPINE3 SERPINF1 SERPINF2 SERPING1 SERPINI1 SET SEZ6 SEZ6L SF3B3 SFN SH3BGRL SH3BGRL3 SHBG SKAP2 SLC29A1 SLC2A1 SLC2A3 SLC44A1 SLC44A2 SLC4A1 SNAP23 SNCA SOD1 SOD2 SOD3 SPARC SPARCL1 SPOCK1 SPOCK2 SPON1 SPP1 SPP2 SPTA1 SPTB SRC SSC5D ST13 STIM1 STK24 STOM STX11 STXBP2 SYK TAGLN2 TALDO1 TAOK1 TAOK3 TBXAS1 TCP1 TF TFRC TG TGFB1 TGFB1I1 TGFBI TGM2 TGM3 THBS1 THBS2 THBS3 THBS4 TIMP1 TIMP2 TKT TLN1 TNC TNR TNXB TPI1 TPM3 TPM4 TPP1 TSPAN14 TSPAN33 TTR TUBA1A TUBA1B TUBA4A TUBB TUBB1 TUBB4B TWF2 TXN TYMP UBA1 UBE2O UBR4 USO1 USP14 USP15 VASP VCAM1 VCAN VCL VCP VDAC1 VDAC2 VDAC3 VIM VTN VWF WARS1 WDR1 WIF1 YWHAB YWHAE YWHAG YWHAH YWHAQ YWHAZ ZYX

Column: abo-88-01-e20230037.nxml-Table_3-Alternative_Name
Genes (51): ACAN ADAMDEC1 AGAP9 APLP1 APMAP ARHGAP45 B4GAT1 CAT CAVIN2 CDHR1 CHRDL1 CLUL1 CNDP1 ECM2 ERBIN FCRL5 FRZB FSTL5 FYB1 GRIA4 GUCY1B1 H2BC12 H4C1 IDS JCHAIN KERA MGARP NELL2 NRDC NRP2 NRXN3 OPTC PCSK2 PLXDC1 PROC PTPRZ1 RBP3 RHD RS1 RTBDN SCG3 SELENOP SELL SERPINE3 SEZ6L SPOCK2 SSC5D TG THBS3 TNR WIF1
